Paper: PMC10766197
Source: Rummagene, which extracts columns of genes from supplementary tables. Genes are given as human symbols even where the study used another organism, and not in the table's order.

Column: MOL2-18-136-s001.docx-2-Gene
Caption: was obtained from each patient. Clinical characteristics of each patient are summarized in Fig. **S1**  Table S1. HGSOC cohort of patients. Table S2. Factors and drugs used for cell, spheroid, and tumorsphere treatment. Table S3. Primers used for real‐time PCR. Table S4. Primary antibodies used for western blot. Table S5. Gene signatures studied. Table S6. Top 10 predicted KEGG pathways for PDGFRB in the ARCHS4 database [36]  Click here for additional data file
Genes (7): NUAK1, KDR, KIT, PDGFRA, STK11, FN1, PDGFRB
